Paper: PMC6766137
Source: Rummagene, which extracts columns of genes from supplementary tables. Genes are given as human symbols even where the study used another organism, and not in the table's order.

Column: SCI2019-8793640.nxml--Affected_gene_transcripts
Caption: P value of <0.05, and of CCL5 and TNF in a trend toward significance (**Table 1**)  Inactivation of inflammatory responses of macrophages by pMSC-CMCXCL8IL1BCXCL6CXCL3IL1RNNOS2RIPK2BCL6CCL5ITGB2NR3C1MYD88TNFCCR1CCR4CXCL9CXCR1IL10IL23AIL6RIL9KNG1SELETLR3TLR5
Genes (25): BCL6, CCL5, CCR1, CCR4, CXCL3, CXCL6, CXCL8, CXCL9, CXCR1, IL10, IL1B, IL1RN, IL23A, IL6R, IL9, ITGB2, KNG1, MYD88, NOS2, NR3C1, RIPK2, SELE, TLR3, TLR5, TNF
